Paper: PMC9653610
Gene lists read by software from the paper's tables and supplementary files (Rummagene). Names were converted to human gene symbols, whatever the organism studied; row order is not kept.

Column: cells-11-03438.nxml--Gene_Markers
Caption: order to further investigate the function of KCNAB2 in tumor immunity. As shown in **Table 3**  Correlation analysis between KCNAB2 and gene markers of immune cellsCD19CD79ACD3DCD3ECD2CD8ACD8BCD86CSF1RCCL2CD68IL10IRF5PTGS2NOS2CD163VSIG4MS4A4ACEACAM8ITGAMCCR7KIR2DL1KIR2DL3KIR2DL4KIR3DL1KIR3DL2KIR3DL3KIR2DS4HLA-DPB1HLAD-QB1HLA-DRAHLA-DPA1CD1CNRP1ITGAX
Genes (34): CD79A, KIR2DL1, KIR3DL1, IRF5, VSIG4, CSF1R, CEACAM8, KIR3DL3, CD163, CD19, ITGAM, CD8A, CCL2, KIR2DS4, HLA-DRA, ITGAX, KIR3DL2, CD86, KIR2DL4, CD3D, PTGS2, CD1C, CD68, CD8B, NRP1, IL10, HLA-DPA1, CD2, NOS2, MS4A4A, CD3E, HLA-DPB1, KIR2DL3, CCR7
